Source: Rummagene, which extracts columns of genes from supplementary tables. Genes are given as human symbols even where the study used another organism, and not in the table's order.

Genes (13): BLOC1S5, BMP6, CAGE1, DSP, EEF1E1, F13A1, LY86, NRN1, RIOK1, RREB1, SLC35B3, SSR1, TXNDC5
Column: cimb-46-00197.nxml-Table_1-Symbol

Paper: PMC11049379
